Paper: PMC3610383
Source: Rummagene, which extracts columns of genes from supplementary tables. Genes are given as human symbols even where the study used another organism, and not in the table's order.

Column: ABI2013-360678.nxml--Gene
Caption: and Pearson correlation coefficient >0.9 as criteria. The final scores of putative ceRNAs (see **Table 3**)  Top 18 candidate ceRNAs for ESR1 as GOI obtained from TraceRNA. ESR1 is at rank of 174 (not listed in this table)ScoreFOXP1VEZF1NOVA1CPEB3MAP2K4FAM120APCDHA3SIRT1PCDHA5PTENPCDHA1NBEAZFHX4GLCEMAGI2SATB2LEF1ATPBD4
Genes (9): BOC, PLEKHG1, ANKRD35, FBLN5, MRAS, FAM107A, GLIPR2, IL34, CYYR1

Column: ABI2013-360678.nxml--Gene_symbol
Genes (18): PCDHA1, FOXP1, FAM120A, VEZF1, MAGI2, SIRT1, CPEB3, MAP2K4, DPH6, GLCE, NBEA, NOVA1, PTEN, PCDHA3, PCDHA5, LEF1, SATB2, ZFHX4
